Paper: PMC11012661
Source: Rummagene, which extracts columns of genes from supplementary tables. Genes are given as human symbols even where the study used another organism, and not in the table's order.

Column: materials-17-01706.nxml-Table_3-No
Genes (5): BGLAP RB1CC1 FOXG1 SERPINB3 HTATIP2
